Gene lists read by software from the paper's tables and supplementary files (Rummagene). Names were converted to human gene symbols, whatever the organism studied; row order is not kept.

Genes (12): ARID1A ATM BRCA1 ERBB3 ESR1 FGFR2 KDR MYC PIK3CA SMAD4 TET2 TNFRSF8
Column: main.nxml-Table_1-Gene

Genes (1540): A2ML1 AACS AAK1 AAMP ABCA6 ABCA9 ABCC10 ABCC2 ABCD2 ABCD3 ABI1 ACACB ACAN ACE ACO2 ACP5 ACSF3 ACSM3 ACTR3 ACTR8 ACVR1B ACVR2B ADAM12 ADAM8 ADAMTS14 ADAMTS18 ADAMTS19 ADAMTS20 ADAMTS8 ADAMTSL1 ADCK2 ADCK5 ADCY5 ADCY7 ADCY8 ADD1 ADD3 ADGRA1 ADGRB3 ADGRE1 ADGRF5 ADGRG1 ADRA1B ADTRP AEBP1 AFDN AFF3 AFF4 AFG3L2 AGBL3 AGMAT AGPAT2 AHCTF1 AHNAK AIRIM AKNA AKR7A3 ALDH3B1 ALDOC ALG1 ALG10 AMELX AMER3 AMIGO2 AMTN ANK1 ANKFY1 ANKHD1 ANKK1 ANKRD17 ANKRD26 ANKRD28 ANKRD30BL ANKRD31 ANKRD35 ANKRD36 ANO2 ANO8 ANP32B AOC1 AP4B1 AP4E1 AP5M1 APH1B APIP AQP10 ARC ARF1 ARFGEF3 ARHGAP23 ARHGAP44 ARHGAP8 ARHGEF15 ARHGEF17 ARHGEF28 ARHGEF40 ARID1A ARID2 ARID4B ARL8A ARMCX4 ARPP21 ARSG ARSJ ARSK ARVCF ASNSD1 ASPDH ASRGL1 ASXL2 ASXL3 ATAD2B ATF7IP2 ATG4D ATG9A ATG9B ATM ATOSA ATP10B ATP11A ATP2A2 ATP2B1 ATP2B2 ATP2B4 ATP5MC1 ATP5PB ATP5PO ATP6V1C2 ATP6V1E2 ATP9B AURKC AVL9 B4GALNT4 BAHD1 BAMBI BAX BAZ1A BAZ1B BBS10 BBS2 BCAM BCAT1 BCL9 BCLAF1 BCOR BCR BDH2 BDP1 BECN2 BEST3 BMAL1 BMPR1A BOC BORA BRAP BRCA1 BRD8 BRINP1 BRPF3 BRSK1 BTAF1 BTBD16 BTBD9 BUB1 BUB1B BYSL C11orf16 C12orf43 C13orf42 C16orf82 C16orf96 C19orf84 C1orf167 C2CD3 C2orf69 C2orf78 C3 C4orf17 C8orf74 CABLES1 CACHD1 CACNA1B CACNA1D CACNA1E CACNA1H CALCOCO1 CALML6 CAMK1 CAPN12 CAPN9 CARMIL1 CASZ1 CATSPERT CBARP CBLC CBLL2 CBY3 CC2D1B CC2D2A CCBE1 CCDC107 CCDC116 CCDC138 CCDC15 CCDC180 CCDC200 CCDC34 CCDC59 CCDC8 CCDC91 CCKAR CCNF CD1D CD300LF CD47 CDH11 CDH15 CDH23 CDH4 CDK10 CDK18 CDKN2A CELSR1 CELSR2 CELSR3 CEMP1 CENPI CFAP221 CFAP276 CFAP43 CFAP46 CFAP99 CFHR4 CFL2 CFTR CGB2 CGNL1 CHD1 CHERP CHRDL1 CHRNA7 CHRNE CHST11 CHST13 CHST2 CIITA CIMIP3 CINP CIRBP CIRSR CITED2 CLCN1 CLEC14A CLGN CLIP2 CLIP4 CLP1 CLPSL1 CLUH CNGB3 CNNM1 CNOT1 CNOT3 CNTN3 CNTN4 CNTN6 CNTNAP2 CNTNAP3B COA8 COL14A1 COL18A1 COL22A1 COL24A1 COL27A1 COL28A1 COL4A1 COL4A4 COL4A6 COL5A3 COL6A5 COL6A6 COL7A1 COL9A3 COLGALT1 CORIN CORO1B CORO7 CPA6 CPEB2 CPNE5 CPS1 CRB1 CREB3L4 CRHR2 CRNKL1 CROCC CRTAP CRYBG1 CRYBG2 CSNK1G3 CST9 CTDSP1 CTNND1 CTNND2 CTPS2 CTSE CUL4A CUL9 CUZD1 CWC25 CWC27 CYFIP1 CYP24A1 CYP2C18 CYP4A11 CYP4F2 D2HGDH DAZAP1 DBT DCAF5 DCAF8 DCBLD2 DCC DCDC1 DCLK1 DCLK3 DCP1B DCST2 DCUN1D2 DDHD2 DDR2 DDX19A DDX3X DDX51 DDX53 DDX60L DECR2 DEDD DENND4B DEPDC1 DEPDC1B DEPDC5 DERPC DGKI DGKZ DHX34 DHX35 DHX37 DIAPH3 DLG2 DLGAP2 DLK1 DLX5 DMPK DNAH1 DNAH11 DNAH12 DNAH17 DNAH2 DNAH5 DNAH7 DNHD1 DNMT3A DNMT3B DOCK11 DOCK2 DOCK4 DOK2 DOP1A DPCD DPP4 DPPA2 DROSHA DSC3 DSCC1 DSEL DSG1 DSG3 DST DUSP16 DUSP29 DYNC1I2 DYNC1LI1 DYNC2I2 DZIP3 E2F8 EBF3 ECHDC3 ECI2 ECPAS EDA EDNRB EEF2 EEIG1 EFCAB8 EFHC1 EHD2 EHD3 EIF2AK2 EIF2S3B EIF4G3 EIF5A ELAC1 EMILIN3 EML2 EML6 ENO1 ENOX1 EP400 EPAS1 EPHA4 EPRS1 EPS15L1 ERBB3 ERBIN ERCC5 ERCC6L ERVV-2 ESAM ESYT1 ETV1 EVC EXD1 EXOC3 EXOC3L2 EXOSC8 EXT1 EXTL3 EZHIP F2R F5 FAABTP FAAP24 FAM124B FAM131A FAM135A FAM149A FAM163A FAM193B FAM86B1 FANCD2 FASN FBF1 FBRS FBXL6 FBXO11 FCGBP FCHSD1 FCRL2 FEM1A FER1L5 FGD4 FGFBP3 FGFR2 FHIP1B FHOD3 FKRP FLG2 FLNB FLNC FLRT3 FMN2 FN1 FNDC3B FOXD3 FOXD4L3 FPGS FRMPD1 FRY FSIP2 FTSJ1 FTSJ3 FURIN FXR2 FYB2 FZD10 GABRA2 GABRA5 GABRB3 GABRR2 GAK GALNS GAPDHS GATA5 GBE1 GCM1 GCNA GDAP1L1 GDF3 GDNF GEMIN4 GFM1 GFPT2 GFY GGACT GIGYF1 GIMAP5 GIPC2 GIPC3 GIPR GJA4 GJD2 GLIS3 GMEB1 GMPR2 GNA14 GNAS GOLGA2 GOLGA6L7 GOLGA8J GOLGA8N GON4L GPATCH2 GPHB5 GPI GPR107 GPR15 GPR179 GPR20 GPR42 GPR78 GPR85 GPRIN1 GPRIN2 GPRIN3 GRB14 GREB1L GRIA4 GRID1 GRIK1 GRIN2C GRIN3B GRIP2 GRIPAP1 GRM3 GSE1 GTF2H1 GUCY1A2 GUCY1B1 GUCY2F GVQW3 GXYLT1 H1-5 H2AC12 H3C6 HACD1 HAPLN3 HAPSTR1 HAT1 HCLS1 HCN3 HDGF HEATR1 HECTD4 HERC1 HERC2 HEYL HGF HHIPL2 HJURP HMCN1 HMCN2 HMGN5 HMMR HOXA4 HOXA7 HOXC5 HPSE2 HPX HRNR HS3ST2 HS3ST4 HSD17B1 HSP90B1 HSPA14 HSPG2 HTR1A HTR3D HTRA4 HUNK HYCC1 HYDIN HYI HYKK IBA57 ICAM1 IFI44L IFNA2 IFNW1 IGFN1 IGSF8 IL10RA IL16 IL17RA IL6R IMMT IMPACT INHA INO80C INPP4B INPP5D INPPL1 INSYN1 INTS10 INTS8 INTS9 IP6K2 IPO5 IQANK1 IQCH IQSEC3 IRS2 IRX1 IRX4 ISM1 IST1 ITGA8 ITGA9 ITGAM ITIH2 ITPR2 ITPR3 IVL IWS1 JAG2 JRK JUP KANSL3 KASH5 KATNA1 KCNA1 KCNC4 KCNH2 KCNH4 KCNIP2 KCNK15 KCNT2 KCNV1 KCTD10 KCTD8 KDELR1 KDM4A KDM4B KDM6A KDR KHDC1 KHNYN KIAA0753 KIAA1549 KIAA2012 KIAA2013 KICS2 KIF13B KIF20A KIF20B KIF26A KIF26B KIF3C KIF5C KIR2DS4 KIR3DL3 KL KLF16 KLHDC4 KLHDC8A KLHL1 KLHL15 KLHL21 KLHL25 KLHL27 KLHL33 KLHL38 KLRC1 KMT2B KMT2C KMT2D KMT2E KNOP1 KRAS KREMEN2 KRT25 KRT5 KRT80 KRTAP1-5 KRTAP10-1 KRTAP11-1 KRTAP23-1 KRTAP4-4 KRTAP4-8 KRTAP5-1 KRTAP5-10 KRTAP5-2 KRTAP5-4 KRTAP5-6 KY KYAT1 L3MBTL4 LAMA1 LAMA2 LAMA3 LAMA4 LAMB4 LARP1B LARP4B LCE1A LCE2C LCE2D LCN10 LDLRAD4 LEUTX LFNG LILRA1 LILRB3 LIMCH1 LMNTD2 LORICRIN LPO LRFN1 LRFN5 LRIF1 LRP1B LRRC31 LRRFIP2 LRRIQ1 LRRK2 LRRTM4 LTBP1 LTBP2 LUM LY9 LYPD3 LYRM7 LYST MACF1 MACO1 MAGEB2 MAGEB4 MAGEB6 MAGEL2 MALRD1 MAP2K4 MAP3K19 MAP3K21 MAP4K1 MAP6D1 MAP7D2 MAP7D3 MARCHF3 MARCHF7 MARVELD2 MASP1 MASP2 MAZ MC2R MCM3AP MCM7 MCM9 MDN1 MED1 MEF2C MEIOB MELTF MET METTL16 MGAT5B MICALL2 MLH3 MMP1 MMP16 MMP2 MMP3 MORN4 MPDZ MPEG1 MPHOSPH10 MRAS MRM3 MROH9 MRPL2 MRPL3 MRPL47 MSS51 MSX1 MTCL3 MTMR12 MTMR14 MTTP MTUS2 MUC1 MUC12 MUC16 MUC17 MUC19 MUC20 MUC4 MUC5AC MUC5B MVB12A MYADM MYBPHL MYC MYCT1 MYEOV MYH1 MYH14 MYH4 MYLK2 MYLK3 MYO15A MYO15B MYO18B MYO1A MYO1C MYO1F MYO1G MYO3A MYO3B MYO7A MYT1L NAA16 NAV2 NBEA NBEAL1 NBEAL2 NBPF1 NBPF14 NCAPD2 NCOA6 NCOA7 NDEL1 NDN NDUFA8 NEBL NECAB1 NELL1 NELL2 NES NETO1 NEU4 NEUROD6 NFAT5 NFKBIA NHS NHSL2 NIN NKX6-2 NLGN2 NLRP2 NME8 NME9 NMRK2 NMT1 NMUR2 NOBOX NOC2L NOC4L NOD2 NODAL NOSIP NOTCH2 NOTCH3 NOXA1 NPAS4 NPRL2 NPY2R NR3C2 NRCAM NRK NRSN2 NT5C NUDT9 NUP155 NUP160 NUP188 NUP210L NUPR2 NUTM2B NXF2B NXPE1 NXPE3 NYX OAS2 OBSCN OCA2 OCSTAMP OPN1MW3 OPN1SW OPRK1 OR10AG1 OR10G3 OR10G7 OR10G9 OR10H1 OR10H5 OR10K2 OR10X1 OR10Z1 OR13C5 OR13C8 OR2B2 OR2G3 OR2L2 OR2T12 OR2T2 OR2W3 OR4C12 OR4D6 OR4K13 OR4K5 OR51B4 OR51G2 OR5AN1 OR5K3 OR5M10 OR5T2 OR6K6 OR8B3 OSBPL7 OTOGL OVOL2 OXR1 P2RX2 P2RY10 P2RY12 P2RY4 PABPC4L PACS2 PAIP1 PALD1 PAPOLB PAPPA2 PARP11 PASK PAX2 PBRM1 PCDH11X PCDH15 PCDH18 PCDH20 PCDHA10 PCDHA9 PCDHB12 PCDHB14 PCDHB2 PCDHGA2 PCDHGA9 PCDHGB3 PCDHGB4 PCDHGB5 PCF11 PCK1 PCLO PCNX1 PCNX2 PCSK2 PCSK5 PDC PDE12 PDE1A PDE4DIP PDE7B PDHA1 PDIA4 PDK4 PDRG1 PDXDC1 PDXP PDZD11 PDZD2 PDZRN3 PELP1 PEMT PER1 PEX1 PEX12 PEX14 PEX6 PFKP PGAP1 PGLS PHF3 PHIP PHLPP1 PHYHIPL PIF1 PIGK PIGV PIK3C2B PIK3CA PIK3R6 PIP4K2B PKD1 PKD1L1 PKD2L1 PLA2G1B PLA2G4D PLA2G4E PLB1 PLEC PLEKHA6 PLEKHB2 PLEKHG1 PLEKHH3 PLG PLIN3 PLPP6 PLVAP PLXNA2 PLXNA3 PLXNB1 PLXNB2 PML PNISR PNO1 POGZ POLI POLR2E POMGNT2 POT1 POTEA POTED POTEE POTEF POTEH POTEI POU6F2 PPARG PPARGC1A PPCS PPFIA2 PPFIA4 PPME1 PPP1R15A PPP1R21 PPP2R3A PPP3R2 PPP4R3A PPTC7 PRAC2 PRAMEF11 PRAMEF2 PRAMEF9 PRB3 PRDM8 PRELID1 PREPL PREX2 PRIM2 PRKAR1B PRKCZ PRKDC PRKN PRM1 PROSER2 PROX1 PRR16 PRR36 PRR4 PRR7 PRRT1B PRSS38 PRSS48 PRX PSAP PSEN1 PSG2 PSIP1 PSPC1 PSTK PTBP2 PTCD1 PTGER1 PTGES2 PTGR2 PTK2 PTK7 PTPMT1 PTPN12 PTPRD PTPRF PXDN PXDNL QSOX2 R3HDM1 RAB17 RAB25 RAB28 RAB3GAP1 RAB40AL RAD21L1 RADIL RAF1 RAG2 RALGAPA1 RALGAPA2 RALGDS RANBP3 RASGRF1 RBM10 RBM22 RBM25 RBM38 RBM44 RCSD1 RCVRN RDX RELN RFC3 RFLNA RFPL1 RFPL3 RGPD3 RGPD4 RGPD8 RGS14 RGS3 RGS9 RHOG RIBC1 RILP RIMS2 RINL RIPOR2 RIPOR3 RLIG1 RNF149 RNF157 RNF17 RNF180 RNF216 RNF225 RNF31 RNF43 ROBO2 ROBO4 ROCK2 RP1 RPAP1 RPL3 RPS3 RPS6KA5 RRAGB RRAGD RREB1 RRP12 RSAD1 RSF1 RSPH10B2 RTEL1 RTF2 RTL3 RTN1 RTN4R RUBCNL RUSC2 RXFP3 RYR1 RYR2 RYR3 S1PR4 SACK1H SACS SAFB SAFB2 SALL3 SALL4 SAMD7 SARDH SARM1 SART3 SATL1 SCN3A SCN9A SCOC SCUBE1 SCYL2 SDK1 SDR42E2 SEC16A SEC31A SELENOS SEMA3E SEMA4D SEMA4F SEMA5B SEPTIN4 SEPTIN6 SERINC4 SERPINA4 SERPINA7 SERPINB12 SERPINI2 SETD1B SETD4 SEZ6L SEZ6L2 SF3A3 SGCZ SGSM2 SGSM3 SH2B3 SH3RF3 SHANK1 SHANK2 SHISA9 SHROOM2 SI SIAH1 SIGLEC6 SIGMAR1 SIK3 SIM2 SIPA1L3 SKOR2 SLA SLA2 SLAIN2 SLC12A4 SLC13A5 SLC16A3 SLC1A1 SLC22A25 SLC24A1 SLC25A19 SLC25A35 SLC2A4RG SLC2A9 SLC30A8 SLC37A1 SLC38A9 SLC40A1 SLC49A3 SLC4A8 SLC52A3 SLC6A1 SLC6A15 SLC6A8 SLC7A14 SLC7A9 SLC8A3 SLC9A9 SLC9D1 SLCO1C1 SLCO5A1 SLFN11 SLITRK1 SMAD2 SMAD3 SMAD4 SMARCE1 SMC1B SMC4 SMIM7 SMOC2 SMPDL3A SNED1 SOBP SORBS2 SORCS1 SORD SOX6 SOX8 SOX9 SPAM1 SPATA19 SPATA20 SPATA22 SPATA31A6 SPATA31D1 SPDYE18 SPG7 SPHKAP SPMIP4 SPMIP5 SPMIP7 SPRR1A SPRYD7 SPTB SPTLC2 SPTY2D1 SRCAP SRGAP2 SRP19 SRRM5 SRSF1 SS18L2 SSC4D SSTR1 SSTR5 ST6GAL2 ST8SIA4 STAB2 STARD3 STARD9 STC1 STRN STT3A STX19 SULF2 SULT1A2 SUPT20H SUPV3L1 SV2B SVEP1 SVIL SVOP SYNCRIP SYNE1 SYNPO2L SYPL2 SYT11 SYT14 SYT15 SYT9 SZT2 TAAR6 TACR2 TADA2A TADA2B TAF1 TAF1L TAF7L TAOK2 TAS2R16 TAS2R8 TATDN3 TBC1D4 TBC1D8B TBCEL TBX4 TCERG1L TCF24 TDRD6 TECPR2 TEKT1 TEKT4 TENM4 TET1 TET2 TEX36 TFAP2C TFB2M TG TGFB1I1 TGFBR2 TGFBRAP1 TGIF2LY TGM4 THAP12 THRA THRAP3 THSD7A TIMM29 TIMM50 TIMMDC1 TJAP1 TJP3 TLE5 TLR6 TM4SF4 TM9SF1 TM9SF2 TMC3 TMCO4 TMEFF1 TMEM114 TMEM132C TMEM132E TMEM25 TMEM26 TMEM8B TMEM94 TMX2 TNFAIP2 TNFAIP3 TNFRSF13B TNFRSF8 TNFSF14 TNFSF9 TNRC6B TOPBP1 TOX2 TP53 TP53INP2 TPBGL TPGS1 TPP2 TPTE TRAF3IP2 TRAPPC3L TRAPPC8 TRIL TRIM32 TRIM43 TRIM47 TRIM51 TRIM9 TRIML1 TRPC3 TRPC4 TRPC6 TRPC7 TRPM6 TRPV1 TRRAP TSEN15 TSNAX TSSK3 TTBK1 TTC39C TTLL10 TTN TTYH2 TWNK TXNDC2 UBAP1L UBE2N UBE2Q1 UBE3A UCMA UFSP2 UGGT2 UGT2A2 UMODL1 UNC13B UNC5D UNC80 UNK UPK3BL2 UQCRFS1 URM1 USO1 USP13 USP15 USP17L22 USP24 USP33 USP36 USP38 USP4 USP43 USP53 UST VENTX VIT VN1R4 VPS13B VPS13D VPS35L VPS8 VRTN VSIG10L VSIG10L2 VWA5B1 WASHC1 WDCP WDFY3 WDFY4 WDR25 WDR27 WDR87 WHRN WNT10A WNT5A WSCD1 WTAP XPO4 YAP1 ZAN ZBED3 ZBTB21 ZBTB37 ZBTB45 ZBTB7A ZC3HAV1 ZDHHC11B ZFAND4 ZFC3H1 ZFHX2 ZFHX4 ZFP30 ZFP36 ZFP36L1 ZFP42 ZFR2 ZFYVE19 ZFYVE26 ZIC3 ZMYM1 ZMYM2 ZMYM4 ZNF10 ZNF16 ZNF197 ZNF208 ZNF211 ZNF219 ZNF277 ZNF285 ZNF326 ZNF367 ZNF431 ZNF45 ZNF468 ZNF469 ZNF471 ZNF479 ZNF493 ZNF497 ZNF517 ZNF518A ZNF521 ZNF536 ZNF541 ZNF544 ZNF560 ZNF564 ZNF574 ZNF582 ZNF594 ZNF597 ZNF608 ZNF676 ZNF689 ZNF695 ZNF705G ZNF728 ZNF74 ZNF749 ZNF772 ZNF776 ZNF780B ZNF804B ZNF831 ZNF841 ZNF875 ZNHIT1 ZRANB3 ZSCAN10 ZSCAN9
Column: mmc2.xlsx-Sheet1-Supplementary_Table_S2_Summary_of_the_somatic_mutations_in_all_patients

Paper: PMC11336646
